Paper: PMC4362779
Source: Rummagene, which extracts columns of genes from supplementary tables. Genes are given as human symbols even where the study used another organism, and not in the table's order.

Column: v1.xml-Table_1-Gene
Genes (11): AEN DDB2 EDA2R FDXR MDM2 PHLDA3 RPS27L SPATA18 TNFRSF10B TNFRSF10C ZMAT3
